Paper: PMC13739570 (part 2 of 3)
Gene lists read by software from the paper's tables and supplementary files (Rummagene). Names were converted to human gene symbols, whatever the organism studied; row order is not kept.

Column: Table8.xlsx-Sheet_1-Glycolysis_related_genes_AND_Phosphorylation_related_genes_NOT_DEGs_NOT_Immune_escape_related_genes_NOT_Ferroptosis_related_genes
Genes (1725): AAAS, AADAT, AAMP, AAR2, AASDHPPT, ABCB5, ABCD1, ABHD14B, ABHD15, ABHD5, ABI1, ABLIM1, ACACB, ACAP2, ACAT1, ACAT2, ACBD3, ACIN1, ACKR3, ACKR5, ACOT9, ACRBP, ACSF3, ACSS1, ACSS2, ACSS3, ACTL6A, ACTN3, ACTR1A, ADAD1, ADAM12, ADCY1, ADCY2, ADCY3, ADCY4, ADCY6, ADCY7, ADCY9, ADD2, ADGRB1, ADH1B, ADIPOQ, ADK, ADNP, ADPGK, ADRA1A, ADRB3, ADSS1, AGFG1, AGPAT1, AGPAT2, AGRP, AGTRAP, AHNAK, AHSA1, AIF1L, AJUBA, AK1, AK2, AK3, AK4, AK6, AK9, AKAP12, AKAP8L, AKR1A1, AKR1B10, AKR7A2, AKT1S1, AKT3, ALDH18A1, ALDH1B1, ALDOB, ALDOC, ALG13, ALX4, AMOT, AMOTL1, AMOTL2, AMPD3, AMT, ANAPC1, ANGEL1, ANGPTL2, ANKRD17, ANKRD22, ANKRD28, ANP32E, ANXA10, ANXA6, APBA3, APC2, APOA5, APOD, APRT, AQP1, AQP7, ARF1, ARF3, ARF4, ARGLU1, ARHGAP1, ARHGAP12, ARHGAP25, ARHGDIA, ARL1, ARL15, ARL6IP4, ARL6IP5, ARMC6, ARMC8, ARMCX3, ASIC1, ASL, ASNS, ASPH, ASPN, ASS1, ATAD2, ATAD3B, ATG12, ATG2B, ATN1, ATP1A2, ATP1A3, ATP1B3, ATP2A3, ATP2B1, ATP5F1C, ATP5F1D, ATP5IF1, ATP5MC1, ATP5MF, ATP5MG, ATP5PB, ATP5PF, ATP5PO, ATP6V0A1, ATP6V0A4, ATP6V0C, ATP6V1A, ATP6V1H, ATXN1, ATXN10, ATXN2L, AUP1, AXIN1, AXIN2, B3GALT5, BAG2, BAG5, BAIAP2, BARX2, BAZ1B, BBS10, BCKDHA, BDH1, BDH2, BHLHE40, BIRC6, BLVRB, BMAL2, BMP15, BMS1, BPGM, BPI, BPTF, BRAT1, BRD9, BRI3BP, BRIX1, BRSK1, BTAF1, BTD, BTG3, BZW1, BZW2, C12orf57, C1QTNF1, C5orf15, C5orf24, CA10, CA12, CA2, CA3, CA8, CACYBP, CADPS2, CALCB, CALCOCO1, CALU, CAMK1D, CAMK2B, CAMSAP3, CAND2, CAPN6, CAPZA2, CARD10, CARM1, CASP8AP2, CASQ1, CAVIN3, CBFA2T3, CBLN4, CBR1, CBX2, CBX7, CBY1, CCAR2, CCDC25, CCDC47, CCDC78, CCDC8, CCDC85C, CCDC86, CCDC88A, CCN2, CCNG2, CD163, CDC123, CDC42BPA, CDC45, CDCA3, CDCA5, CDCA8, CDIPT, CDK17, CDK3, CDKAL1, CDKL2, CDS2, CEBPD, CENPL, CENPU, CEP97, CEPT1, CERS2, CETP, CFL2, CHCHD10, CHCHD3, CHKA, CHLSN, CHMP2B, CHP1, CHPT1, CHTOP, CIAO2B, CIAPIN1, CIB1, CIDEC, CKMT1A, CLCC1, CLGN, CLIP3, CLN6, CLNS1A, CLOCK, CLPTM1, CMBL, CMSS1, CNIH4, CNN3, CNOT1, CNP, CNPY2, CNTN1, COASY, COL12A1, COLGALT1, COMMD1, COPRS, COQ7, COQ9, CORO2A, COX16, COX4I2, COX6A2, COX6C, COXFA4L2, CPEB1, CPLANE1, CPNE1, CPNE2, CPOX, CPSF3, CPSF7, CPT1B, CPT1C, CPVL, CRABP2, CRIP2, CRTAC1, CRTAP, CRTC1, CRYM, CSNK1A1, CSNK2A2, CTBP1, CTCFL, CTNNBIP1, CTNNBL1, CTSA, CTSH, CTSL, CUEDC2, CUL2, CYB5A, CYB5R3, CYBA, CYC1, CYFIP1, CYP11A1, CYP7A1, CYTL1, DAD1, DAO, DARS1, DARS2, DBH, DBI, DBN1, DBNL, DBT, DCAF7, DCTN2, DCTN4, DCUN1D1, DCXR, DDAH1, DDI2, DDX20, DDX24, DDX46, DDX50, DDX56, DDX6, DEK, DENND4C, DEPDC1, DEPTOR, DERA, DERL1, DERL3, DFFA, DGAT1, DGKQ, DHCR24, DHDDS, DHRS13, DHRS2, DHRS4, DHX15, DHX16, DHX30, DHX33, DIO3, DIRAS3, DISC1, DKK2, DLAT, DLC1, DLK2, DLX6, DMTN, DNAAF5, DNAH2, DNAJA3, DNAJB4, DNAJC10, DNAJC16, DNAJC8, DNASE1L1, DNPH1, DPM1, DPPA4, DPY30, DPYSL4, DRAM1, DRD3, DSC1, DSC3, DSG1, DST, DSTN, DUS3L, DUSP16, DUSP6, DUSP9, DVL2, DYNC1H1, DYNC1LI1, DYNC1LI2, DYNLT1, DYRK1A, DYRK3, E2F3, EBP, ECD, ECHDC2, ECI1, ECM1, ECPAS, ECT2, EDARADD, EDEM3, EED, EEF1B2, EEF1G, EFHD2, EHD1, EI24, EIF2AK4, EIF2B2, EIF3E, EIF3F, EIF3J, EIF3L, EIF3M, EIF4A2, EIF4B, EIF4EBP1, EIF4EBP2, EIF4ENIF1, EIF5A, EIF5A2, EIF5B, EIF6, ELL3, ELMO2, ELP1, ELP3, EMC2, EMC3, EMC6, EMC7, EMG1, EML4, ENO3, ENTPD5, EPB41, EPB41L1, EPB41L2, EPHB2, EPS8L2, EPSTI1, ERBIN, ERGIC2, ERGIC3, ERLIN1, ERLIN2, ESM1, ESR2, ESRRB, ESRRG, ESYT1, ESYT2, ETHE1, EXOC4, EXOC5, EXOC7, EXOC8, FABP12, FABP3, FABP5, FAF2, FAM111B, FAM162A, FAM3A, FAM8A1, FANCI, FAR1, FARP1, FARSA, FASTKD5, FAU, FBL, FBP2, FBXL3, FBXO11, FBXO17, FBXO22, FBXO7, FBXW2, FCER1G, FCHO2, FER, FERMT1, FGD5, FGF9, FHL5, FIS1, FLCN, FLI1, FLT1, FLVCR2, FNDC5, FOCAD, FOSL1, FOXD1, FOXE1, FOXJ1, FOXN3, FOXO4, FOXO6, FSD1, FUBP3, FZD3, G6PC1, G6PC2, G6PC3, GAB1, GABBR1, GALK1, GALT, GAMT, GAREM2, GAS1, GATM, GBA3, GBF1, GCGR, GCK, GCKR, GCNT4, GDA, GDF11, GDI1, GDI2, GEMIN4, GEMIN5, GEMIN6, GET4, GFPT2, GGH, GID4, GID8, GIPC1, GIT1, GK, GLCE, GLMN, GLP1R, GLS, GLUD1, GLUD2, GLYR1, GNA15, GNAI1, GNAQ, GNB4, GNG11, GNG12, GNG13, GNG2, GNG4, GNG5, GNG7, GNG8, GNL2, GNPAT, GNPDA1, GNRH2, GNRHR, GOLGA2, GOLGA3, GOT2, GPAT3, GPC4, GPD1, GPER1, GPHN, GPN3, GPNMB, GPR162, GPR35, GPR37, GPR4, GPR65, GPS1, GPT2, GREM1, GRHL2, GRIN2D, GRINA, GRWD1, GSDMA, GSDMC, GSE1, GSR, GSTK1, GSTO2, GTF2I, GTF3C2, GTF3C3, GTF3C5, GTPBP1, GTPBP4, GTSE1, GUCA2B, GYG1, GYPB, H3-5, HACD1, HACD3, HACL2, HAGH, HARS2, HAS2, HAX1, HDGF, HDX, HEATR1, HEATR3, HELZ, HERC2, HERC5, HIF1AN, HIRIP3, HIVEP2, HM13, HMG20A, HMG20B, HMGA2, HMGB2, HMGCS2, HMMR, HNRNPA0, HNRNPAB, HNRNPCL1, HNRNPF, HNRNPR, HOMER3, HOXA1, HOXA3, HOXA9, HOXB4, HOXC8, HOXD9, HPF1, HS2ST1, HSD11B1, HSD11B2, HSD17B12, HSDL1, HSF1, HSPA12A, HSPA1B, HSPA2, HSPA4L, HSPA6, HSPB2, HSPBP1, HTATIP2, HTN3, HVCN1, IAPP, IDH3A, IDH3B, IDH3G, IFIT2, IFIT5, IFT88, IGFBP1, IGH, ILF2, IMPA2, INF2, ING4, ING5, INPP1, INPP4B, INSL5, INTS2, IPO11, IPO13, IPO4, IPO9, IRAK2, IRF5, IRF6, IRX3, ISCU, ISL1, ISLR, ISOC1, ITGAX, ITM2B, ITM2C, JAGN1, JMJD1C, JOSD2, JPT2, KANK1, KARS1, KAT7, KCNAB2, KCNJ4, KCNK1, KCTD2, KDM2A, KDM2B, KDM3A, KDM4D, KDM5D, KDM6B, KDM8, KHDRBS3, KHK, KIF14, KIF15, KIF22, KIF2A, KIF3A, KIFBP, KISS1, KL, KLF12, KLF5, KLF7, KLF8, KLHL40, KLHL41, KLK10, KLK6, KNDC1, KPNA1, KRIT1, KRT6C, KRT73, KYNU, L3MBTL2, LACC1, LAMB1, LAMC1, LAMTOR1, LAP3, LARP1, LARP4, LARP4B, LARS1, LATS1, LBX1, LDHAL6B, LDHC, LDHD, LEFTY2, LENG8, LETM1, LHPP, LHX9, LIG1, LIN7C, LIPA, LIPC, LIPT2, LMCD1, LOC102724560, LOC112694756, LPA, LPAR1, LRATD2, LRCH3, LRP6, LRRC1, LRRC23, LRRC40, LRRK2, LSM4, LSR, LTN1, LUC7L, LUC7L2, LUC7L3, LYPD3, LYZ, MACF1, MACIR, MACO1, MAEA, MAEL, MAGED1, MAGI3, MAGT1, MAP1A, MAP1B, MAP2K7, MAP3K14, MAP3K2, MAP3K4, MAP3K9, MAP7D1, MAP7D3, MAPK7, MAPK9, MARK2, MARK4, MAS1, MATR3, MBD1, MBNL1, MCMBP, ME2, ME3, MEGF10, MEST, METTL1, METTL15, MFAP1, MFF, MFN1, MGA, MGAT2, MGAT5, MGST3, MICU1, MIEF2, MIMS2, MINPP1, MIP, MISP, MKKS, MKLN1, MLEC, MLKL, MLST8, MLX, MLXIP, MMP12, MMS19, MMS22L, MOCS1, MOCS2, MOG, MON2, MORC2, MPC1, MPC2, MPDZ, MPI, MPRIP, MPST, MRPL12, MRPL13, MRPL4, MRPL40, MRPL42, MRPS27, MRPS34, MRTO4, MSBP1, MSTN, MSTO1, MT-ATP8, MT-CO1, MT-ND2, MT-ND3, MT-ND4, MT-ND4L, MT-ND5, MT1M, MT2A, MTA1, MTA2, MTCH2, MTFR2, MTHFD1L, MTM1, MTMR14, MTNAP1, MTREX, MTX2, MUC19, MUC3B, MUL1, MVD, MVK, MXI1, MXRA7, MYF6, MYG1, MYH2, MYH4, MYO1A, MZF1, N4BP3, NAGK, NAPG, NAT1, NCAPD2, NCAPH, NCBP1, NCBP2, NCCRP1, NCDN, NCLN, NCOA1, NCOA2, NCOA5, NCOR1, NCOR2, NCSTN, NDC1, NDN, NDUFA13, NDUFA5, NDUFAB1, NDUFAF7, NDUFAF8, NDUFB7, NEB, NECAB3, NEFL, NEFM, NEK1, NEK3, NEK5, NEK9, NELFCD, NFAT5, NIPSNAP2, NIT2, NKX2-1, NKX6-1, NME4, NMRK2, NMU, NMUR1, NOC2L, NOM1, NOMO1, NPAS2, NPLOC4, NPTX2, NQO2, NR0B2, NR1D1, NR1D2, NR1I2, NR1I3, NR2F1, NR2F2, NR5A1, NRBF2, NRGN, NRK, NRP2, NSD2, NSF, NT5DC2, NTPCR, NTS, NUAK2, NUDT10, NUDT5, NUFIP2, NUMB, NUP133, NUP160, NUP188, NUP205, NUP210, NUP214, NUP35, NUP37, NUP42, NUP43, NUP50, NUP54, NUP58, NUP62, NUP85, NUP88, NUP98, NUS1, NXNL1, OAS3, OASL, OCIAD1, OCIAD2, OGA, OLA1, ONECUT1, ORMDL3, OS9, OSBPL2, OSBPL3, OSBPL8, OSTC, OSTN, OTUB2, OTUD4, OTX1, OVOL2, OXA1L, OXCT1, OXR1, P2RX4, P3H1, P3H3, P4HA2, P4HTM, PA2G4, PABPC4, PABPN1, PADI1, PAG1, PAK3, PAK5, PALMD, PALS1, PARG, PARP14, PARP2, PATJ, PBRM1, PCBD1, PCGF6, PCK1, PCK2, PCLAF, PCNX1, PCSK1, PDCD4, PDCD6, PDCL, PDE3A, PDHA2, PDHB, PDHX, PDK1, PDK2, PDK3, PDLIM5, PDLIM7, PDP1, PDPK1, PDPR, PDX1, PDXDC1, PDZD11, PDZK1, PECAM1, PECR, PEF1, PELI1, PEPC, PER1, PES1, PEX14, PEX2, PEX3, PEX6, PFAS, PFKFB1, PFKFB2, PFKFB4, PFKL, PFKM, PFN1, PGAM2, PGD, PGM2, PGM2L1, PGP, PGRMC2, PHF20L1, PHIP, PHKA2, PHKG1, PHLDA2, PHLPP1, PID1, PIGK, PIGR, PIGS, PIK3R4, PIMREG, PIP, PITPNA, PITRM1, PIWIL1, PJA2, PKN1, PLA1A, PLA2G2A, PLAAT3, PLD3, PLOD2, PLXNB3, PMM1, PMPCA, PNKP, PNN, PNPLA3, PNPLA6, PNPLA8, PODXL2, POLDIP3, POM121, POM121C, POMK, POSTN, POU1F1, POU2F1, PPARD, PPARGC1B, PPAT, PPFIA4, PPFIBP1, PPIH, PPM1B, PPM1F, PPM1K, PPP1R1B, PPP1R3A, PPP1R8, PPP2R1A, PPP2R1B, PPP2R2B, PPP2R2D, PPP2R3A, PPP2R5D, PPP4R1, PPP5C, PPP6C, PPP6R1, PPP6R3, PPRC1, PPT1, PRDM14, PRDX5, PRG2, PRKACG, PRKAR1B, PRKAR2A, PRKAR2B, PRLR, PRMT2, PRODH, PROSER2, PRPF19, PRPF31, PRPF4, PRPF40A, PRPS1, PRRC2B, PRRX1, PRSS50, PSPH, PTCD1, PTGES, PTGES2, PTGES3, PTGR1, PTK6, PTMA, PTN, PTP4A2, PTP4A3, PTPN1, PTPN23, PTPRH, PTPRK, PTPRS, PTRH2, PTS, PUS1, PVALB, PXDN, PXK, PYCR2, PYGB, PYGM, QPCTL, RAB10, RAB1B, RAB20, RAB2A, RAB32, RAB33B, RAB38, RABL3, RACGAP1, RAD23B, RAI14, RALA, RALBP1, RALY, RANBP10, RANBP6, RANBP9, RAP1GAP2, RAP2B, RAP2C, RAPGEF2, RARRES1, RARS2, RBAK, RBM14, RBM22, RBM25, RBM28, RBM3, RBM4, RBM6, RBP1, RBP3, RBP4, RBSN, RCAN1, RCN1, RCOR1, RCOR3, RDH11, RECQL, RECQL4, REEP5, RETN, RETREG3, RFC1, RFC2, RFX6, RGL4, RGPD3, RHBDD2, RHBDD3, RHBDF1, RHEB, RHO, RHOBTB3, RHOG, RHOT2, RIF1, RILPL2, RIN1, RINT1, RIOK1, RMDN3, RMND5A, RMND5B, RNF123, RNF126, RNF130, RNF146, RNF17, RNF20, RNF8, RNH1, ROBO1, ROCK2, RORC, RPAP1, RPAP2, RPL10A, RPL12, RPL13, RPL14, RPL18, RPL18A, RPL19, RPL21, RPL22, RPL23A, RPL27, RPL27A, RPL28, RPL3, RPL35, RPL36, RPL36A-HNRNPH2, RPL36AL, RPL4, RPL9, RPS11, RPS19, RPS25, RPS28, RPS29, RPS5, RPS6KA3, RPS6KB1, RPS8, RPS9, RPTOR, RRAD, RRBP1, RRM2B, RTCB, RTKN2, RTN4, RUBCNL, RUNX2, RYBP, S100A2, SAAL1, SACK1F, SAGE1, SAMM50, SAR1A, SARNP, SARS1, SASH1, SBSN, SCAMP3, SCARB1, SCFD1, SCRN1, SDS, SEC11A, SEC13, SEC16A, SEC22B, SEC23A, SEC23IP, SEC24D, SEH1L, SEL1L, SELENOF, SELENOW, SELPLG, SEMA3C, SEMA4F, SEMA7A, SEMG1, SEMG2, SENP2, SENP3, SEPTIN2, SEPTIN7, SERBP1, SERPINA12, SERPINA3, SERPINB2, SERPINB3, SERPINB7, SERPINH1, SET, SETD1A, SETD3, SETD5, SETX, SF1, SF3A1, SF3A3, SF3B3, SF3B6, SFMBT2, SFRP4, SFXN1, SFXN4, SH3GLB1, SH3PXD2A, SHMT1, SIGMAR1, SIL1, SIM2, SIPA1L1, SIRT4, SIX4, SKA1, SKA2, SKA3, SKIC2, SLC12A2, SLC13A2, SLC13A3, SLC13A5, SLC14A1, SLC16A10, SLC16A13, SLC16A2, SLC16A3, SLC16A7, SLC16A8, SLC17A1, SLC1A3, SLC22A16, SLC24A3, SLC25A1, SLC25A11, SLC25A12, SLC25A19, SLC25A22, SLC25A26, SLC25A27, SLC25A29, SLC25A33, SLC27A3, SLC28A2, SLC29A1, SLC29A2, SLC2A14, SLC2A2, SLC2A3, SLC2A4, SLC2A5, SLC2A6, SLC2A9, SLC30A7, SLC30A8, SLC35B2, SLC37A2, SLC38A2, SLC45A2, SLC45A4, SLC4A4, SLC5A1, SLC5A12, SLC5A3, SLC5A6, SLC5A8, SLC6A15, SLC6A8, SLC7A6, SLC7A8, SLCO2A1, SLIT2, SLITRK6, SLMAP, SLPI, SLTM, SLX9, SMAD5, SMAD9, SMARCD3, SMG5, SMN1, SMO, SMPD4, SMTNL1, SMURF1, SNAP23, SNCB, SNRNP70, SNRPD3, SNRPE, SNRPG, SNW1, SNX2, SNX9, SOAT2, SORD, SOX13, SP110, SP3, SPAG1, SPARCL1, SPART, SPECC1L, SPHK2, SPINDOC, SPNS2, SPSB2, SPTAN1, SPTBN1, SPTLC2, SREBF2, SRP19, SRP68, SRPK1, SRPRA, SRPRB, SRSF1, SRSF3, SRSF5, SRSF6, SRSF7, SSR3, SSR4, ST13, STIL, STK25, STK35, STK38, STK38L, STT3B, STX18, STXBP1, STYXL2, SUB1, SUCLA2, SUCLG1, SUCLG2, SUPT16H, SUZ12, SV2B, SVIL, SYN3, SYNCRIP, SYT5, TAF12, TARDBP, TARS1, TBC1D15, TBC1D8, TBC1D9, TBKBP1, TBX15, TCF19, TCF7L1, TCN2, TEAD1, TEAD2, TEAD3, TEAD4, TELO2, TERF2IP, TET3, TEX10, TFAM, TFAP2B, TFB2M, TFCP2, TFDP1, TFEB, TGFBI, TGM3, THADA, THEM6, THOC1, THOC3, THOC5, THRA, THRAP3, THRSP, TIAM1, TIMM13, TIMM23B, TIMM29, TIMM44, TIMM50, TK1, TKTL2, TLE5, TLK1, TM9SF3, TMBIM6, TMCO1, TMED1, TMED2, TMED5, TMED9, TMEM106C, TMEM109, TMEM115, TMEM119, TMEM161A, TMEM165, TMEM205, TMEM259, TMEM33, TMEM38B, TMEM59, TMF1, TMOD3, TMTC3, TMX1, TMX3, TNFAIP8, TNKS, TNNT1, TNRC6B, TNS2, TOM1L2, TOMM22, TOP1MT, TOP2A, TOR3A, TP53BP1, TP53I11, TP53INP1, TPSAB1, TRA2A, TRA2B, TRAF3IP3, TRAF7, TRAFD1, TREH, TREM2, TRIB2, TRIM14, TRIM16, TRIM2, TRIM24, TRIM31, TRIM34, TRIM35, TRIM37, TRIM66, TRIP11, TRIP12, TRIP13, TRIP6, TRMT10C, TRPC5, TRPM2, TRPV2, TSKU, TSLIG3B, TSR1, TTC27, TTC4, TTF2, TTI1, TTYH3, TUBA8, TUBB2A, TUBB6, TUBG1, TUBG2, TUBGCP2, TUBGCP3, TUBGCP4, TUFM, TWF2, TXNDC11, TYMP, U2AF1, U2AF2, U2SURP, UACA, UBA2, UBA52, UBA6, UBAC2, UBAP2L, UBE2E3, UBE2V2, UBE3B, UBE3C, UBE4B, UBIAD1, UBP1, UBQLN2, UBR4, UBTD1, UBXN7, UCP3, UFD1, UGP2, UGT1A1, UGT8, UHRF2, UMPS, UNC45A, UPP1, UQCC3, UQCRC1, UQCRC2, UQCRQ, USF1, USP13, USP21, USP24, USP25, USP28, USP37, USP39, USP4, USP46, USP47, USP53, USP54, USP6NL, UTP14A, VANGL1, VARS2, VASP, VAT1, VGF, VIL1, VKORC1L1, VMP1, VPS13A, VPS26A, VRK1, VWA8, WASF1, WBP2, WDCP, WDR1, WDR26, WDR77, WLS, WNT2, WNT5A, WRNIP1, WWC3, WWP1, WWP2, XAB2, XDH, XPO4, XPO5, XPO7, XPOT, XYLB, YIPF3, YPEL5, YWHAQ, ZBTB1, ZBTB18, ZBTB2, ZBTB24, ZBTB7A, ZC3H11A, ZCCHC10, ZDHHC9, ZFC3H1, ZFP91, ZFR, ZFYVE9, ZGPAT, ZIC5, ZNF143, ZNF185, ZNF211, ZNF224, ZNF91, ZNRD2, ZSCAN18, ZUP1, ZYX, ZZEF1

Column: Table8.xlsx-Sheet_1-Immune_escape_related_genes_AND_Phosphorylation_related_genes_NOT_DEGs_NOT_Glycolysis_related_genes_NOT_Ferroptosis_related_genes
Genes (2272): AANAT, AARS2, ABCB11, ABCB4, ABCC2, ABCC6, ABCC9, ABCG5, ABHD4, ABHD6, ABO, ABTB1, ACAD8, ACAD9, ACADS, ACCS, ACHE, ACOT8, ACOX3, ACP3, ACP4, ACRV1, ACSBG2, ACTG2, ACTN2, ACVR2A, ACVRL1, ACYP2, ADAMTS2, ADAMTSL1, ADAP1, ADARB1, ADAT3, ADCY5, ADGRG1, ADGRL1, ADORA3, ADRB1, AEBP1, AFAP1L2, AFF4, AGBL3, AGR2, AGT, AGTR2, AHCTF1, AHDC1, AICDA, AIMP2, AIP, AIRE, AK5, AKAP19, AKAP5, AKAP6, AKAP8, AKAP9, AKIP1, ALDH8A1, ALG12, ALG9, ALKBH8, ALMS1, ALPK3, ALPL, AMACR, AMBP, AMER2, AMIGO1, AMPH, ANAPC11, ANAPC7, ANG, ANGEL2, ANGPT1, ANGPT2, ANGPT4, ANGPTL3, ANGPTL8, ANK1, ANK3, ANKFY1, ANKLE2, ANKRD13D, ANKRD2, ANKRD26, ANKRD34B, ANKS6, ANTXR2, AP1B1, AP1G2, AP1M1, AP1S1, AP1S2, AP1S3, AP2A2, AP2B1, AP3B1, AP4M1, APCS, APEH, API5, APLN, APLNR, APLP1, APOA2, APOB, APOBEC1, APOBEC3B, APOBEC3C, APOBEC3D, APOBEC3F, APOBEC3G, APOH, APOL1, APOL2, APOM, AQP2, ARC, AREG, ARHGAP11A, ARHGAP23, ARHGAP45, ARHGEF37, ARID3A, ARID3B, ARIH1, ARMC3, ARMC7, ARMCX5, ARPC1B, ARPC2, ARPC4, ARPC5, ARPC5L, ARRB2, ARSB, ARSK, ARSL, ARX, ASB13, ASB16, ASB2, ASB3, ASB4, ASB6, ASB8, ASCL2, ASGR2, ASH2L, ATF5, ATG101, ATOH1, ATOX1, ATP13A3, ATP2C2, ATP7A, ATP7B, ATP8A1, ATPAF1, ATPAF2, ATRX, ATXN2, ATXN7, AUH, AVIL, AVPR1A, AVPR2, B3GALT6, B3GNT5, B4GALT1, BAAT, BAG1, BAIAP3, BASP1, BBS5, BBS9, BCHE, BCL2A1, BCL3, BCL6, BCL6B, BCOR, BEND3, BEST1, BET1, BEX4, BICRAL, BID, BIRC3, BIRC7, BLM, BLOC1S5, BMP2, BMP7, BMP8A, BMPR1B, BNIP2, BPIFB4, BRAP, BRCA2, BRF1, BRME1, BSCL2, BST2, BTBD10, BTBD18, BTC, BTG1, BTG2, BTK, BTLA, BUB1, BYSL, C11orf96, C1D, C1QA, C1QB, C1QTNF5, C1R, C1S, C1orf167, C1orf174, C21orf91, C3AR1, C4A, C4B, C4BPB, C5, C6orf141, C9orf72, CABLES2, CACNA1C, CACNA1S, CACNA2D1, CACNB2, CALB1, CALD1, CALM2, CALM3, CAMK2G, CAMK2N1, CAP2, CAPN1, CAPN2, CAPN3, CAPS, CARD11, CARMIL2, CASP10, CASP4, CASP5, CASQ2, CASR, CAST, CATSPERG, CAVIN4, CBFB, CBLB, CBLC, CC2D1A, CCAR1, CCDC134, CCDC30, CCDC62, CCDC82, CCKAR, CCKBR, CCL1, CCL11, CCL17, CCL19, CCL2, CCL21, CCL22, CCL27, CCL28, CCL3, CCL4, CCL7, CCL8, CCNA1, CCNA2, CCNC, CCNE1, CCNE2, CCNH, CCNT1, CCR1, CCR10, CCR3, CCR4, CCR6, CCR8, CD109, CD14, CD151, CD160, CD19, CD1A, CD1B, CD1D, CD200, CD207, CD209, CD22, CD24, CD247, CD27, CD2AP, CD300A, CD33, CD3D, CD40, CD48, CD5, CD52, CD55, CD58, CD68, CD7, CD70, CD74, CD79A, CD79B, CD81, CD83, CD86, CD8A, CD9, CD93, CD99, CDC16, CDC23, CDC37L1, CDC42EP3, CDC7, CDCP1, CDH11, CDH13, CDH23, CDH5, CDK2AP2, CDK5R1, CDK8, CDKL5, CDKN2AIP, CDKN2C, CDS1, CDSN, CDT1, CDX1, CDX2, CDY1, CDY1B, CDY2B, CDYL, CEACAM1, CEACAM3, CEACAM7, CENPE, CENPN, CEP120, CEP126, CEP19, CEP41, CEP57L1, CEP70, CERS5, CFAP20, CFAP263, CFAP300, CFB, CFI, CGAS, CGB3, CGB7, CHAD, CHAMP1, CHCHD4, CHCHD5, CHEK1, CHGB, CHKB, CHM, CHMP4B, CHMP7, CHRDL1, CHRM2, CHST7, CIITA, CILK1, CIMAP2, CIPC, CKMT1B, CLC, CLCA2, CLCN7, CLDN11, CLDN12, CLEC10A, CLEC12A, CLEC1B, CLEC2D, CLEC4D, CLEC4E, CLEC4G, CLEC4M, CLEC7A, CLEC9A, CLHC1, CLIC2, CLIP1, CLSPN, CMTM3, CMTM4, CMTM6, CMTR2, CMYA5, CNGB1, CNNM2, CNOT7, CNR1, CNRIP1, CNTF, CNTN2, COA5, COA6, COA8, COL14A1, COL1A1, COL1A2, COL2A1, COL3A1, COL4A1, COL4A2, COL4A3, COL4A4, COL5A2, COLQ, COMMD5, COPS4, COQ10B, COQ3, COQ4, COX14, COX15, COX19, COX20, COX6B1, COX7B, CPM, CPNE3, CPQ, CR1, CR2, CRACR2B, CRB1, CREB3L1, CRH, CRHR1, CRHR2, CRIPTO, CRLF3, CRYAA, CRYBG3, CSF2RA, CSF3R, CSN1S1, CSNK2A3, CSNK2B, CSPG4, CSTB, CTCF, CTDP1, CTNNA3, CTNNAL1, CTNS, CTSC, CTSG, CTSS, CTTN, CTU2, CUL5, CUX1, CXADR, CXCL10, CXCL11, CXCL13, CXCL16, CXCL2, CXCL3, CXCL6, CXCL9, CXCR1, CXCR6, CXXC4, CYB5R4, CYFIP2, CYP11B1, CYP11B2, CYP19A1, CYP1A1, CYP20A1, CYP27B1, CYP2D6, CYP2E1, CYP2J2, CYP3A4, CYP4F2, CYP4V2, CYSLTR2, D2HGDH, DAAM1, DAB2, DACH2, DACT3, DAG1, DAPK2, DAPK3, DBP, DCAF1, DCAF15, DCAF4L1, DCBLD1, DCBLD2, DCC, DCLK1, DCT, DCX, DDA1, DDX10, DDX11, DDX3Y, DDX41, DDX42, DDX52, DEF6, DEFA5, DEFB4A, DENR, DGAT2, DGKA, DGKZ, DGUOK, DHFR, DIABLO, DIAPH2, DIMT1, DIPK2A, DIPK2B, DISP2, DLG1, DLG3, DLL1, DLL4, DMAC2, DMAC2L, DMD, DNAAF1, DNAAF2, DNAH6, DNAJB14, DNAJC18, DNAJC19, DNASE1, DNM3, DOCK7, DOK7, DOLK, DPM3, DPP6, DPYD, DPYSL3, DR1, DRAP1, DROSHA, DSC2, DSG2, DSPP, DTL, DTNA, DTNBP1, DTX1, DUOX2, DUS4L, DUSP1, DUSP11, DUSP13B, DUSP22, DUX4, DXO, DYNC2LI1, DYNLL1, DYNLL2, DYRK2, E2F4, EAPP, EBAG9, EBI3, EDA, EDIL3, EDN2, EDN3, EDNRA, EDNRB, EEF1A2, EEF1AKMT3, EEF1D, EEFSEC, EFL1, EFNA1, EFNB1, EFS, EGFL7, EGR2, EGR3, EHBP1L1, EHF, EIF1AX, EIF1AY, EIF2S3B, EIF3C, EIF4E3, EIF4G1, ELAC2, ELANE, ELFN2, ELK3, ELL, ELL2, ELN, EME1, EMILIN1, EMILIN3, EMP3, EMSY, EMX2, ENAM, ENDOD1, ENDOU, ENPP1, ENTPD1, ENTPD2, EOMES, EPB41L5, EPB42, EPCAM, EPG5, EPHB1, EPHB3, EPOP, EPS15, ERAP1, ERAP2, ERCC1, ERCC2, ERCC3, ERCC4, ERCC5, ERFE, ERVFRD-1, ESCO1, ESCO2, ESPL1, ETS2, ETV6, EXOG, EYA1, EYA2, EYA4, EYS, F10, F11, F11R, F12, F13A1, F13B, F2, F3, F7, F8, F9, FAAP24, FADS3, FAF1, FAM117B, FAM120C, FAM131B, FAM222B, FAM234B, FAM53A, FAN1, FANCC, FANCE, FASLG, FASTKD2, FAT4, FBLIM1, FBLN2, FBN1, FBXL4, FBXL6, FBXO10, FBXO24, FBXO33, FBXO46, FBXO48, FBXO5, FCF1, FCGR1A, FCGR2A, FCGR2C, FCGR3B, FCGRT, FCHO1, FCN2, FEM1C, FEN1, FERMT3, FGA, FGB, FGD4, FGF3, FGF7, FGFBP1, FGFR2, FGFR3, FGG, FGGY, FGL1, FGR, FHL3, FIG4, FIGN, FIP1L1, FKBP4, FKRP, FKTN, FLAD1, FLG, FLNB, FLOT1, FLOT2, FLRT3, FLT4, FMNL2, FN3K, FNBP1, FNIP1, FNTA, FOLH1, FOLR1, FOSB, FPR1, FRMD6, FRMD8, FTSJ3, FUCA1, FUCA2, FURIN, FUT1, FUT2, FUT3, FUT6, FUT8, FYN, FZD6, G3BP2, GAB2, GABARAP, GABARAPL2, GABPA, GABRB3, GABRG2, GAD2, GADD45B, GADD45G, GAL, GALNS, GALNT3, GALNT6, GAREM1, GAS6, GAST, GATA1, GATA2, GATA4, GATAD1, GBA1, GBP1, GBP2, GC, GCHFR, GDE1, GDNF, GEN1, GFER, GFI1, GFI1B, GFM1, GH1, GHR, GHRH, GIN1, GJA3, GJA5, GJB2, GJB3, GJB6, GK5, GLB1, GLB1L, GLI2, GLIS3, GLRB, GLYAT, GLYCTK, GMDS, GMEB1, GMPPB, GMPS, GNAZ, GNB5, GNE, GNLY, GNMT, GNPTAB, GNRH1, GOLGA1, GOLM1, GP1BA, GP1BB, GP2, GP5, GP6, GP9, GPHRA, GPR108, GPR55, GPRIN1, GRB2, GRIA1, GRIA3, GRID2, GRK2, GSK3A, GSTM1, GTF2A1, GTF2A2, GTF2B, GTF2E1, GTF2E2, GTF2F1, GTF2F2, GTF2H1, GTF2H2, GTF2H3, GTF2H4, GTF2H5, GTF3A, GTF3C6, GUCY1A2, GYPC, GZF1, GZMB, GZMM, H1-0, H2AC11, H2AC12, H2AC13, H2AC15, H2AC16, H2AC17, H2AC18, H2AC19, H2AC25, H2AC6, H2AC7, H2AC8, H2AJ, H3Y1, H3Y2, HAAO, HAND2, HBB, HBE1, HBEGF, HCCS, HCK, HCN4, HCRTR1, HCST, HDAC6, HEXB, HEXIM2, HEY2, HFE, HGSNAT, HHLA2, HIKESHI, HIPK1, HJV, HLA-B, HLA-DMA, HLA-DMB, HLA-DOA, HLA-DPA1, HLA-DPB1, HLA-DQA1, HLA-DQA2, HLA-DQB1, HLA-DQB2, HLA-DRA, HLA-DRB1, HLA-DRB3, HLA-DRB4, HLA-DRB5, HLA-E, HLA-F, HLA-G, HMBOX1, HMCES, HNRNPA1L2, HNRNPH2, HOOK2, HOXA10, HOXA7, HOXB13, HOXB2, HOXB7, HOXB9, HOXC11, HPGD, HPS1, HPS4, HPS5, HPS6, HS6ST3, HSD17B1, HTR1A, HTR1B, HTR2A, HTR2C, HTR3A, HTR4, HTRA1, HUNK, HYCC2, IARS2, IBSP, ICAM2, ICAM3, IDO2, IDUA, IER5L, IFI16, IFI44, IFITM1, IFITM2, IFITM3, IFNA1, IFNAR1, IFNB1, IFNGR1, IFNGR2, IFNL3, IFRD1, IFT20, IFT74, IGFBP2, IGFBP5, IGFBP6, IK, IKBKE, IKZF1, IL10RA, IL11, IL12A, IL12B, IL12RB1, IL12RB2, IL15RA, IL16, IL17D, IL17RC, IL18, IL18BP, IL18R1, IL18RAP, IL1RAPL2, IL21, IL23R, IL2RA, IL33R, IL34, IL36G, IL3RA, IL4R, IL5, IL5RA, IL6R, IL6ST, IL9R, ILK, IMPACT, ING1, INKA2, INO80, INSIG1, INSIG2, INSL6, INSM1, INSRR, IQCN, IQSEC2, IQSEC3, IRAG2, IRAK3, IRAK4, IRF2, IRF2BP2, IRF7, IRF9, IRGM, ISG20, ISM1, ISX, ISY1, ITGA2, ITGA2B, ITGA5, ITGAE, ITGAL, ITGAV, ITGB3, ITGBL1, ITIH4, ITPA, ITPKB, ITPR1, IVL, JADE2, JADE3, JAG1, JAG2, JAK3, JAM2, JAZF1, JDP2, JMJD6, JPH2, JPH4, KANK3, KAT14, KAT8, KATNBL1, KBTBD4, KCNA1, KCNA3, KCNA5, KCNB2, KCND2, KCND3, KCNE2, KCNE3, KCNH1, KCNH2, KCNH4, KCNIP2, KCNJ2, KCNJ3, KCNK3, KCNMA1, KCNMB4, KCNQ1, KCNQ2, KCTD13, KCTD21, KCTD3, KCTD5, KDELR1, KDM5B, KGD4, KIDINS220, KIF11, KIF18A, KIF4A, KIF5B, KIR2DL1, KIR2DL2, KIR2DL3, KIR2DL4, KIR3DL1, KISS1R, KLF1, KLHDC10, KLHL1, KLHL11, KLHL13, KLHL18, KLHL2, KLHL20, KLHL22, KLHL23, KLHL24, KLHL25, KLHL26, KLHL35, KLHL4, KLHL6, KLK3, KLKB1, KLLN, KLRC1, KLRC2, KLRC4-KLRK1, KLRD1, KLRG1, KLRK1, KMO, KMT2A, KMT2C, KNTC1, KPNA3, KPNA4, KPNA6, KRABD4, KRT20, LAG3, LAIR1, LALBA, LAMA2, LAMA4, LAMC2, LAMP1, LAMP3, LAS1L, LAYN, LBP, LCA5L, LCK, LCORL, LCP1, LDAH, LEPROTL1, LGALS8, LHX1, LIAS, LIG3, LIG4, LILRB3, LILRB4, LIMCH1, LIME1, LIN37, LIN52, LIN7B, LIN9, LIPH, LNP1, LNPK, LONRF2, LORICRIN, LOXL4, LPAR6, LPGAT1, LRG1, LRP1, LRP1B, LRP2, LRR1, LRRTM4, LRSAM1, LSM3, LTA, LTB4R, LTC4S, LY6E, LY6K, LYAR, LYN, LYPLA1, LYST, LYVE1, LZTR1, M6PR, MAD1L1, MAD2L1, MAD2L1BP, MADCAM1, MAF, MAFF, MAFK, MAGEA1, MAGEA10, MAGEA3, MAGEC2, MAGED4B, MAGI1, MAIP1, MAN1A1, MAN2A1, MAN2B1, MAN2C1, MANEA, MAP2, MAP2K4, MAP2K6, MAP3K1, MAP3K11, MAP3K8, MAPDA, MAPK12, MAPK15, MAPK1IP1L, MAPKAPK2, MAPKAPK3, MAPKAPK5, MARCHF5, MARCO, MARK3, MARVELD2, MASP1, MAVS, MBD3, MBD4, MBL2, MBLAC1, MBNL2, MC1R, MCFD2, MCM10, MCM2, MCM4, MCM6, MCM9, MCOLN2, MCOLN3, MCRS1, MED12, MED13L, MED14, MED15, MED16, MED17, MED20, MED21, MED22, MED23, MED26, MED29, MED7, MED9, MEF2A, MEF2D, MEFV, METTL18, METTL21A, MEX3B, MEX3C, MFAP5, MGAT3, MGMT, MGRN1, MGST2, MIB1, MIB2, MID1, MINDY4, MKNK2, MKRN3, MLANA, MLF1, MLIP, MLLT1, MMAB, MMACHC, MME, MMP7, MMRN2, MN1, MNAT1, MNX1, MOB1A, MOB1B, MOB3B, MOK, MOV10, MPEG1, MPIG6B, MPL, MPND, MPP1, MPP2, MPZ, MRAS, MRC1, MRGPRX1, MRPL22, MRPL3, MRPL44, MRPL57, MRPS22, MRPS7, MRTFA, MS4A1, MS4A2, MSH3, MSL3, MSMO1, MSRA, MST1, MSX2, MTERF3, MTFMT, MTHFR, MTRFR, MTRR, MTTP, MUC2, MUC3A, MUC4, MUC5AC, MUC6, MUS81, MUTYH, MVP, MX1, MX2, MYBPC1, MYCBP, MYCBP2, MYD88, MYF5, MYH7B, MYL1, MYL12B, MYL2, MYL3, MYL4, MYLK, MYLK2, MYLK3, MYO1B, MYO1H, MYO6, MYOD1, MYOG, MYOZ1, MYOZ2, MYPN, MYRF, MYT1L, N4BP1, NAA16, NABP1, NAGLU, NAGS, NANOG, NAP1L2, NAPEPLD, NBEAL2, NBR1, NCF1, NCK2, NCKIPSD, NCR1, NCR2, NCR3, NCR3LG1, NDC80, NDUFA12, NDUFA2, NDUFAF6, NDUFB4, NDUFB5, NDUFB6, NDUFB8, NEBL, NECTIN2, NEDD8, NEK10, NELFE, NEU3, NEUROG3, NEXN, NFATC2, NFIA, NFKBIE, NFKBIZ, NGFR, NHS, NIBAN2, NIM1K, NIPBL, NISCH, NKRF, NKX3-2, NLGN4X, NLN, NLRC5, NLRP1, NMB, NMI, NMRK1, NOB1, NOC4L, NOD1, NOD2, NOG, NOL3, NOP58, NOTCH3, NOTCH4, NOVA1, NOXA1, NPC2, NPFF, NPHS1, NPHS2, NPIPB3, NPPB, NPR1, NPSR1, NPTX1, NR2C2, NR2E1, NR3C2, NRAS, NRCAM, NREP, NRG2, NRG3, NRG4, NRXN1, NSMCE1, NSMF, NTF3, NTF4, NTN1, NTRK3, NUDT12, NUDT21, NUDT6, NWD2, NXF1, OBSCN, ODAD3, OLFML2A, OLFML2B, OLIG2, OMP, OPN1LW, OPRD1, OPRK1, OPRL1, OPTN, ORMDL1, OSBPL7, OSM, OSMR, OTUD7B, OVGP1, OXTR, P2RY1, P2RY11, P2RY12, PACS1, PACS2, PACSIN2, PAFAH1B3, PAH, PAK4, PAK6, PALB2, PALM, PAM16, PARP9, PAWR, PAX2, PAX3, PBX1, PCCA, PCCB, PCDH17, PCGF1, PCGF5, PCNT, PCOLCE, PCYT1A, PDCD7, PDE11A, PDE12, PDE4A, PDE5A, PDGFA, PDGFC, PDGFRA, PDIA2, PDLIM2, PDLIM3, PDPN, PDXK, PDYN, PDZD7, PDZRN4, PEA15, PEPD, PET100, PF4, PF4V1, PGF, PGGT1B, PGLYRP1, PGS1, PHF7, PHF8, PHLDA1, PHLDB3, PHOX2A, PHOX2B, PHYH, PIBF1, PIGA, PIGH, PIGL, PIGP, PIGT, PIGZ, PIK3C2B, PIK3C2G, PIK3CD, PIK3R2, PINX1, PITX3, PIWIL4, PKD1L1, PKD1L2, PKNOX1, PLA2G15, PLA2G1B, PLA2R1, PLAU, PLCB1, PLCB4, PLCG2, PLD2, PLEK2, PLEKHA4, PLEKHB1, PLEKHG1, PLEKHM2, PLEKHM3, PLK3, PLN, PLOD3, PLP1, PLP2, PLPP6, PLS3, PLXDC2, PMEL, PMF1, PMM2, PMP22, PMS1, PMS2, PMVK, PNKD, PNOC, PODXL, POGZ, POLB, POLD2, POLE4, POLH, POLR1A, POLR1B, POLR1C, POLR1D, POLR1E, POLR1F, POLR1G, POLR1H, POLR2A, POLR2C, POLR2D, POLR2F, POLR2G, POLR2H, POLR2I, POLR2J, POLR2K, POLR2L, POMP, POMT1, POMT2, POP1, POU2AF1, POU3F1, POU3F2, PPA1, PPA2, PPIG, PPIL3, PPM1D, PPM1N, PPP1R12B, PPP1R13B, PPP1R14A, PPP1R35, PPP1R3F, PPP2R2A, PPP2R2C, PPP2R5A, PPP3CB, PPT2, PRAME, PRCP, PRDM1, PRDM11, PRDM16, PRDM5, PRDM8, PREPL, PREX2, PRF1, PRG4, PRKRA, PROC, PRPF18, PRPF40B, PRR16, PRR36, PRSS8, PRTN3, PSCA, PSD4, PSEN2, PSENEN, PSIP1, PSMA2, PSMB8, PSMB9, PSMD3, PSMD5, PSMF1, PSPC1, PSRC1, PTGDR2, PTH, PTHLH, PTK2B, PTK7, PTPN11, PTPN13, PTPN2, PTPN5, PTPN7, PTPRC, PTPRJ, PTPRN, PUF60, PVR, PXMP2, PYCARD, QPCT, QRICH2, RAB11A, RAB1A, RAB30, RAB31, RAB3GAP2, RAB40A, RAB40C, RAB4B, RAB5C, RAB7B, RAB8A, RAB9A, RAB9B, RABAC1, RABEP1, RAD18, RAD50, RAD51, RAD52, RAG1, RALB, RAP1A, RAP1B, RAPSN, RARB, RARG, RASA2, RASGEF1B, RASGEF1C, RASGRP2, RASIP1, RASSF5, RBBP5, RBBP8, RBL1, RBL2, RBM20, RBM38, RBM8A, RBMS3, RBP7, REC8, RECK, REG3A, REL, RERG, REXO2, RFX5, RGN, RGS6, RGS7, RHNO1, RHOC, RIBC2, RIN2, RIPK2, RIT1, RNASEH2C, RNASEL, RNF11, RNF114, RNF115, RNF125, RNF128, RNF135, RNF138, RNF25, RNF26, RNF43, RNF5, RNPC3, RNPEP, ROR2, ROS1, RP2, RPL3L, RPRD1B, RPS17, RPS20, RPS24, RPS27, RPS4Y1, RPS6KA2, RPS6KA5, RRAGA, RRAS, RRM2, RRN3, RRP8, RSF1, RTN4R, RWDD4, RXRA, RYR2, RYR3, S100A16, S100A6, S100A7, S100P, S1PR3, S1PR5, SALL1, SARDH, SART3, SATB1, SATB2, SCAP, SCFD2, SCG2, SCGB1A1, SCN10A, SCN11A, SCN1B, SCN2A, SCN3A, SCN4A, SCN5A, SCN8A, SCN9A, SCRIB, SDC2, SDHAF1, SEC14L2, SEC61A2, SELE, SEM1, SEMA3A, SEMA4D, SEMA6D, SEPTIN10, SEPTIN4, SERINC5, SERPINB1, SERPINB4, SERPINB9, SERPINF2, SERPING1, SERTAD1, SFMBT1, SGCA, SGCB, SGCD, SGCG, SGO1, SGPL1, SGSH, SH2B3, SH3GL3, SH3KBP1, SH3RF1, SHB, SHBG, SHFL, SHKBP1, SHOC2, SHOX, SHPK, SHROOM2, SIAH1, SIGIRR, SIGLEC1, SIGLEC10, SIGLEC11, SIGLEC15, SIGLEC16, SIGLEC5, SIGLEC6, SIK3, SIVA1, SKAP2, SKIL, SLC12A1, SLC12A3, SLC15A4, SLC18A2, SLC19A2, SLC22A13, SLC22A2, SLC22A4, SLC22A5, SLC25A15, SLC26A2, SLC26A3, SLC26A4, SLC27A2, SLC30A1, SLC30A5, SLC34A1, SLC34A2, SLC35A1, SLC35A5, SLC36A1, SLC38A12, SLC38A9, SLC39A13, SLC3A1, SLC46A3, SLC4A8, SLC51A, SLC6A1, SLC6A2, SLC6A4, SLC6A5, SLC6A6, SLC7A3, SLC7A9, SLC8A3, SLC8B1, SLCO1B1, SLCO1B3, SLCO4A1, SLX4, SLX4IP, SMAD1, SMAD2, SMAD6, SMC1A, SMIM26, SMIM30, SMPD3, SNCAIP, SNTB1, SNX10, SNX17, SNX19, SNX25, SNX32, SOCS3, SOCS5, SON, SORBS1, SOS1, SOS2, SOX6, SPACA9, SPAG9, SPATA18, SPATA31H1, SPATA6, SPESP1, SPG21, SPIB, SPOCK1, SPOP, SPRED2, SPRR3, SPRY1, SPTA1, SPTB, SPTLC3, SRA1, SREK1IP1, SRF, SRI, SSBP3, SSH3, SST, SSTR1, SSTR2, SSTR5, ST6GAL1, ST6GALNAC2, STAP1, STAT4, STAT6, STAU1, STIM2, STK24, STK3, STK4, STON1, STRADB, STX11, STX1B, STX8, STXBP2, SUGT1, SULT1E1, SUN1, SUN5, SUPT4H1, SUPT5H, SURF1, SUV39H1, SWAP70, SWT1, SYCP3, SYK, SYNC, SYNE1, SYNE2, SYNE3, SYNE4, SYNJ2BP, SYP, SYT14, SYT3, SYTL1, TACC2, TACO1, TACR1, TADA3, TAF1, TAF10, TAF11, TAF1A, TAF1B, TAF1C, TAF1D, TAF1L, TAF2, TAF4, TAF4B, TAF5, TAF6, TAF7, TAF7L, TAF9, TAF9B, TAFAZZIN, TANGO2, TANK, TAP1, TAP2, TARBP2, TAS2R3, TASL, TBC1D1, TBCCD1, TBL1XR1, TBP, TBX1, TBX2, TBX3, TBXA2R, TBXAS1, TCEA2, TCEA3, TCEAL1, TCF3, TCF7, TCIRG1, TCP11L2, TDO2, TECRL, TEK, TERF1, TERF2, TET1, TGFA, TGFB3, TGFBR3, TGIF1, TGIF2, TH, THAP5, THBD, THPO, THY1, TICAM1, TIFA, TIMD4, TINCR, TIRAP, TJP3, TLE3, TLL1, TLN1, TLN2, TLR1, TLR5, TLR7, TLR9, TM4SF5, TMC6, TMC7, TMEM100, TMEM126A, TMEM138, TMEM160, TMEM169, TMEM179B, TMEM185A, TMEM209, TMEM214, TMEM223, TMEM263, TMEM267, TMEM38A, TMEM39B, TMEM44, TMEM59L, TMEM70, TMEM87A, TMLHE, TMPRSS11D, TMPRSS2, TMPRSS4, TMUB1, TNFAIP1, TNFAIP6, TNFRSF10C, TNFRSF10D, TNFRSF11A, TNFRSF11B, TNFRSF13B, TNFRSF13C, TNFRSF14, TNFRSF17, TNFRSF18, TNFRSF25, TNFRSF4, TNFRSF6B, TNFRSF8, TNFSF12, TNFSF18, TNFSF4, TNIP1, TNNC1, TNXB, TOB1, TOP3A, TOR1AIP2, TOR1B, TOX, TP53AIP1, TP53INP2, TPBG, TPCN1, TPCN2, TPO, TPPP, TPRN, TPST2, TRA, TRADD, TRAF3IP2, TRAF4, TRAF5, TRB, TRDMT1, TRDN, TRH, TRIAP1, TRIM15, TRIM22, TRIM25, TRIM38, TRIM5, TRIM72, TRIM8, TRIM9, TRIP4, TRIT1, TRMT5, TRNT1, TRPC1, TRPC3, TRPT1, TRPV6, TRUB2, TSACC, TSFM, TSHR, TSNARE1, TSPAN17, TSPAN32, TSPYL2, TSSC4, TST, TTC39B, TTK, TTPA, TTR, TUBA3C, TUBA3E, TVP23B, TWIST2, TYK2, TYROBP, UBA3, UBAP1, UBD, UBE2A, UBE2B, UBE2D1, UBE2F, UBE2J1, UBE2Q2, UBE2S, UBE2W, UBFD1, UBQLN1, UBQLN4, UBR1, UBTF, UBXN6, UCN, UCN2, UFSP2, ULBP1, ULBP2, ULBP3, ULK4, UMOD, UNC13D, UNC5A, UNC5C, UPF2, UQCRFS1, URGCP, URI1, UROD, USP17L2, USP19, USP30, USP38, USP42, USP9Y, UTY, VAMP1, VAMP4, VAMP7, VAV1, VGLL4, VIPR1, VMA12, VPS39, VPS4A, VPS4B, VPS9D1, VSIR, VSTM4, VTCN1, WAPL, WDHD1, WDR19, WDR5B, WDR83, WFDC2, WFIKKN1, WFS1, WIPF1, WNT3A, WNT7B, WT1, XAF1, XIAP, XIRP1, XK, XPA, XPNPEP3, XRCC4, YAF2, YBX2, ZACN, ZAP70, ZBTB14, ZBTB16, ZBTB3, ZBTB32, ZBTB41, ZBTB43, ZBTB44, ZBTB48, ZBTB49, ZBTB8A, ZBTB9, ZC3H12A, ZC4H2, ZCCHC18, ZDHHC1, ZDHHC17, ZEB2, ZFPM1, ZG16B, ZIC1, ZMYM2, ZMYND11, ZNF155, ZNF16, ZNF219, ZNF225, ZNF227, ZNF23, ZNF250, ZNF251, ZNF28, ZNF300, ZNF322, ZNF41, ZNF446, ZNF469, ZNF544, ZNF567, ZNF569, ZNF660, ZNF671, ZNF766, ZNF772, ZNRF2, ZSCAN5A, ZXDB
